Paper: PMC11671540
Gene lists read by software from the paper's tables and supplementary files (Rummagene). Names were converted to human gene symbols, whatever the organism studied; row order is not kept.

Column: 12276_2024_Article_1348.nxml-Table_1-Downstream_targets
Genes (9): IL6 SATB2 IL11 TIMP2 SMAD4 NAMPT TCF7 MEOX1 ATF3
